Paper: PMC5935738 (part 2 of 7)
Gene lists read by software from the paper's tables and supplementary files (Rummagene). Names were converted to human gene symbols, whatever the organism studied; row order is not kept.

Column: 41598_2018_25451_MOESM2_ESM.xlsx-Sheet1-Unnamed_3
Caption: Supplement Table S3
Genes (2302): SLC71A1, RAB8A, PKDCC, EDC3, GOLT1B, HS6ST2, MZT1, CYRIB, PPP1R18, CELF4, RFX6, CAND1, CCNJL, LEPR, NEDD4L, CHSY3, ABHD13, DIO2, ALDH2, LRCH2, TUSC3, QRFPR, CRNKL1, GM2A, TMEM79, TSLIG3A, ZDHHC17, VIM, TBCEL, ARCN1, HDGFL3, WDR47, PML, YWHAZ, TRAPPC13, DOCK10, SATB1, ZFYVE26, AP4E1, NEK1, ACTR3B, CLOCK, SNX9, MYH10, ANKRD17, UGT8, VAV2, NAMPT, DENND4C, EMB, CLDND1, ANP32A, GOT1, MAP3K1, TRMT5, MAP2K1, SFRP2, SOS2, CYP2U1, SCYL3, UBQLN2, SGO1, TEX10, DLX2, SON, ELMOD2, QKI, CHAMP1, HYCC1, TAF4, SLC30A1, BABAM1, FIGN, FLVCR2, KIF20B, NSD1, UBFD1, NAP1L1, AQR, GRB2, MOSMO, ARL15, FAM131A, GTF2E2, FGD6, SZRD1, NPM1, ZNF772, GNA13, CHD2, LYPLAL1, PCNA, IFFO2, MAST2, PPARG, FBXO34, DUSP14, YWHAG, NCS1, RBAK, MAP4K4, PIK3R4, MESD, FBXO45, SLC36A1, DGKZ, IL7, MYO1C, ATP6V0A2, PAIP2, RUBCN, PLA2G4A, SNX30, FYTTD1, AREL1, RLF, UBE2D1, NUS1, BTBD7, MB21D2, TTC8, NFIB, SLC12A5, MTCL2, NCAM1, ATG12, IQCB1, FOXG1, RGPD5, NR6A1, HACE1, PTPN13, MPHOSPH9, SMIM11, SLC7A5, RCOR3, CSNK1G1, NTPCR, ERCC4, MYCBP2, SP4, SETD3, COL25A1, DGKE, OSBPL8, SAMTOR, BCL9, SBNO1, ITM2B, ZNF521, PPP1R13L, PPP3R1, LRRC40, PPFIA1, MIMS2, PPT1, SLC6A6, SH3PXD2A, PNPT1, KCTD7, SOX4, ADCY1, DNMT3B, OTUD4, LYST, RAB32, STX6, ARID4A, TADA2B, MBD5, IKBIP, B4GALT6, SOCS3, GALNT2, IGF2R, PAPOLA, PLEKHA3, FGF2, LIFR, SBF1, TRIB3, EHMT1, PRDM13, PDP2, ARID4B, TFDP1, CELF1, FAS, LMBR1, SAMD8, STS, ALG6, DHX36, PGM2, GNPDA2, DCBLD1, ZMYND8, CROT, MBD6, RFFL, FBXL16, SNX10, SEC61G, MEX3C, CPEB3, DSP, SERTAD4, GORASP2, ARL8B, KDM3A, LDLR, NECAP1, SPTY2D1, TMEM170B, ABRACL, FBXO28, ZCCHC3, MNT, ZBTB47, NDUFA12, TOMM40, RSF1, RNF38, WDR27, RAPGEF2, SEC22A, MTA1, JADE1, MCMBP, POM121C, ITPK1, STIM2, EIF2B1, CEP135, SIGMAR1, PRKAR1A, SMAD2, POLR2G, FAM13A, ASF1A, EPB41L4B, GAS1, STAC, NFIA, HEXA, RRN3, RTN4, NOL12, PLEKHO2, ZBTB11, SLC38A7, CALD1, NCOA3, ANKRA2, EDEM3, SMARCC2, EGLN2, CHORDC1, GBP3, UBE3C, NPTX1, TMCC1, ANKEF1, HLX, HNF4G, ARID5B, ATAD2, AGO1, DMXL2, HNRNPA0, CDK17, EXD2, SH3RF1, CHD7, CPD, SAP30, SORBS2, MYL12B, VPS26B, CPNE8, ATP9B, AHR, NR3C2, AP1AR, ZNF286A, LDHA, ALG2, PPP1R3B, BCL2L12, TCF4, CMTM4, NFAT5, PER3, C11orf58, NUP58, YWHAH, ZNF280B, JDP2, SH3BGRL, NUP153, CXADR, NUFIP2, DENND4A, MBOAT1, RIT1, CAST, TNFRSF11B, CALM2, GLI2, FHIP2A, TSC1, BRWD1, PSD3, ZNF133, SLC35B4, DSN1, CUL2, FLVCR1, DGKD, CARF, SS18L1, HHEX, TCF7L2, CASP7, ZCCHC2, MAPK6, ADPRHL1, NDUFS5, RARRES1, SRSF2, FBN2, CCNY, SCLT1, MAN1A1, SENP5, MRPS14, HBS1L, NCOR2, UBE4A, RNF149, RALGDS, DDX60L, VPS33A, MED28, PIBF1, DIPK1A, SRGAP2, AVEN, ADAM19, UBE2J1, PPP1R14C, FAM217B, ATAD1, BEX1, ATP1A1, RGL1, SLC41A2, TRAM2, MTHFD1, YTHDF3, KPNA3, STEAP1, SLC35A5, ZNF292, COQ10B, IGF1R, TMEM47, SOX13, WDFY2, GPR180, ATG2B, TRAPPC8, SNAI1, EPC2, DAPP1, MRTFB, DDHD2, MED17, CCDC6, LARP4, PDE7A, TGDS, MBNL1, CCPG1, MDM4, CCDC34, SLC26A11, EPG5, EDNRA, ADD1, MAU2, BRAP, C2CD5, TGFBR2, DLX1, KIF5B, OAS2, SDC2, AP3M2, CORO1C, ZNF281, GCSAM, KDM2B, TULP4, REXO2, SLC9A6, PICALM, ASB3, BSN, ARHGEF2, HSPD1, ADO, DNAJB11, FNDC3A, PAG1, REV3L, DYNLT3, PNMA1, YPEL5, C4orf46, PTP4A1, ELOVL5, ZNF211, PDCD2L, RLIG1, IFT52, LANCL1, SREK1, TIMP2, TDRD7, SEC23A, E2F7, POLDIP2, NUP188, FBXL3, KCTD5, PHACTR2, RAVER2, TBC1D10B, DPY19L3, IL15, GLCCI1, MAPRE1, TPMT, TTLL12, NAA25, FSAF1, PRDX1, JPH1, PPL, LYRM7, SALL4, ZNF264, ZNF200, PPIP5K2, PLA2G12A, CEP120, AHNAK, AGTPBP1, ADRB1, CCDC97, RPL27A, PANX1, ACTL6A, NID1, ANKRD10, ZEB2, PON2, PSIP1, HSD17B12, TAB3, ING3, PLEKHM3, DIP2B, SLC33A1, PRMT6, ZBTB44, FRK, JARID2, PIP4P2, UBE2D2, BTBD10, TVP23B, MLLT10, DSG2, SLTM, G3BP1, SEC61A2, GIGYF2, IDNK, PEAK1, ZDHHC5, GXYLT1, PAX3, MINDY3, PCDH19, LSM14B, ZNF337, ZBTB1, CHN1, PRCP, ZNF678, IQSEC1, GALNT11, TJP1, SGCB, TOPBP1, CDS1, DCUN1D5, NECAP2, SRSF9, SPRYD7, RGS1, JMJD1C, TTC33, PDCD10, HPS4, CERS6, KIF1B, DUSP11, PRPSAP2, KSR1, FAM174A, UBN2, STARD3, WWP1, SUCLG2, ZNF652, BDNF, SLC38A1, NEIL2, LIMD1, SELENOS, AMOTL1, ZRANB2, CTCF, MMUT, TCF20, CNOT7, ARL6IP6, PRUNE2, ASXL2, ATG14, DORIP1, ALG10, RGPD8, CLCC1, SCML2, TMEM185B, CCDC43, VPS41, EBAG9, HNRNPUL2, RPS6KC1, LRRC42, ORC2, KLHL42, MTPAP, HIBCH, GET3, CENPQ, TOR1AIP2, DNAJC13, NOTCH2, COL12A1, MED12L, NPNT, PRP4K, ZNF385B, TIMM17A, AGO4, TCF7, CCDC120, PLAG1, WDR1, TRMT10C, SSTR2, TMEM87A, DUSP7, CLN8, ZBTB41, RNMT, PLEKHA8, PHF2, PIP4K2B, PHF19, PDCL, RNF44, MED6, KLF10, NARS2, DACT1, SMARCE1, ASB8, VAPA, STC1, HOXA1, RPAIN, ANP32B, CISD2, ZFP36L2, CRCP, MSANTD4, PTPDC1, UGP2, KDM5B, EPB41L2, SMDT1, RHOB, H6PD, HERPUD1, SHMT1, SCAF11, PGP, PSMD3, POLR1F, TM7SF3, ZCCHC24, MIGA2, NT5C1B, XPO1, UQCRB, SYBU, ARF3, DPYD, NIPBL, CHSY1, TANK, RAD23A, KIAA0513, CBS, PTMA, RCSD1, ZNF367, GDE1, UNKL, ARK2C, RBM12, GPT2, PWP1, ARRDC4, PITPNB, NR1D2, KLHL29, ZMYND11, VPS13C, CLIP4, FAM156A, PABIR1, SOAT1, CBFB, FHDC1, CPT1A, MICB, PHF13, R3HDM1, GPR75-ASB3, RIF1, SAFB2, JUNB, RSBN1, CSNK1A1, MPC1, UBXN2A, UBXN4, BBX, RAB10, TIPIN, SSH2, KDM4B, IFT74, GAN, TOMM5, SURF4, ZZEF1, UMPS, BAZ2B, MAP3K20, GAREM1, ENOSF1, MIER3, ARFIP1, WDR7, TSPYL4, GNB4, DSEL, RER1, RMI1, PAXBP1, PPP1R2, C9orf72, MFSD11, UBE2E1, ERI2, SRSF10, ZDHHC20, WDR33, SNX2, GDA, COPS7B, MPHOSPH6, WDR43, RAB1A, VCAN, STXBP1, NCK2, RIMBP2, SRFBP1, PHC3, VEGFC, RAI1, RAB3GAP1, TBC1D15, SLC7A6, FAM156B, REEP3, C8orf44-SGK3, GCLC, TLL2, ARL6, CCDC152, KBTBD8, DNAJB12, PPP1R12A, USP48, MTHFD1L, STX16, RORA, CAMK4, B4GALT5, KCNK1, SLC12A6, BEND7, RNF11, CLTC, ARLN, PITPNM3, CNOT6, SEL1L3, MTF2, SNX8, RAB12, RHNO1, WDFY1, RRM2, RAB11FIP1, TP53INP1, CCNT2, CAMSAP1, TGFBI, KPNB1, JAG2, XPNPEP1, CHMP2B, ZFAND5, PTBP1, JUN, UBE2D3, PARPBP, CYP24A1, BDKRB2, SLF2, ETV3, BBS2, ARMC7, NEURL1B, WDR44, PARP16, LATS1, CMAS, PGM1, MARS2, CENPE, RTCB, MAST3, TACC1, KLHL24, HIC2, GMEB1, WSB1, SLC10A7, FXR1, NREP, PTCH1, FAM133B, SSX2IP, YES1, RPS6KB1, ERLIN1, ALMS1, NEDD4, LTN1, CCDC18, NAV3, WDR45B, SEC24A, CAPN7, RABGAP1L, STK39, REXO4, BLCAP, AMOTL2, ITGA5, RFX2, TYRO3, PSMD7, PSMC6, SLC35C1, MAP3K2, SYNRG, FAM81A, BRIX1, WDR26, PITPNM2, WWTR1, SEMA3A, EDIL3, ACBD5, ERLEC1, ZDHHC21, SEH1L, EXT1, USP22, WDFY3, YME1L1, APAF1, SLC4A7, SYNCRIP, GNG10, CARS1, KLHDC2, PLXNA1, SLK, FRS2, OAZ2, CHIC1, SMAD1, PPIL3, BRWD3, CKS2, DEPDC5, CDCA8, GOLGA8A, SPTLC2, SOCS2, PRDM5, FAM199X, ANKRD26, HIPK1, LPCAT1, HTT, PGGT1B, BLTP3A, RUNDC3B, STK38L, BRD3, FUNDC1, UBXN7, YAF2, KREMEN1, AKIRIN2, NFKBIA, SCMH1, LAPTM4A, PLXNC1, IFNAR2, PDZRN3, ARPP19, ATRN, TLK1, RAB4B, RUBCNL, AMMECR1, CENPW, BAG4, PURA, CFL2, CHRAC1, FNBP1L, SGK3, RAB4A, EPHA7, GRB10, IP6K3, SCP2, MECOM, MARVELD2, SNTB2, SYNGR3, UGCG, RC3H1, FSIP1, LCOR, STAG1, RASD1, SP3, MKRN3, EMC2, PXYLP1, ARF4, PHTF2, YBX3, HOXA13, MTX3, VCP, OAT, BCOR, SLC9A8, PRICKLE1, PPHLN1, CUL4B, ATP11B, FZD10, EXTL2, MMGT1, WDR36, CISD1, SCYL2, SFXN1, YOD1, MARF1, DNAJC7, YWHAE, UBR7, IQGAP2, PGM2L1, SHTN1, TMEM181, MIS18BP1, TUBGCP5, DOC2A, CREM, CLEC4D, ANKRD13A, FIRRM, XPR1, KLHDC10, PAFAH1B2, ZNF804A, PRPF40A, CCDC112, PPAT, YIPF5, PIEZO2, SLC22A5, TOMM20, CCDC14, SMYD2, DDIT4, UBE2R2, NAA30, SPOPL, RSAD2, NIF3L1, TNKS2, KLF9, ACTC1, PI4K2B, DDAH1, MAMLD1, PDK1, OPN3, EPHA4, PDSS1, SH3KBP1, SLC25A37, STK17B, ZNF326, CTTNBP2NL, KIF16B, LIMS1, PNN, PRKACB, PSTPIP2, SNX16, MBTPS2, ZBTB38, ZNF711, CMPK1, MAF, NRBF2, FAM168B, PDCD6IP, PFN2, PAX9, MRPS6, ARHGAP32, MAFB, MAP3K12, MEIS2, RASA1, AVL9, RAPH1, TAF12, ACTR10, DNAJC19, SLC25A12, CEP164, LNPK, YEATS4, BCL2L1, RAP1B, FRMPD4, NUP42, MAP3K7, BPTF, FOXP4, B4GALT4, PCMTD2, MCF2L, VCF1, COG2, VAT1, PSMD10, RBM27, SPCS3, CLDN12, GUCY1B1, KMT2A, ATP2B1, SPRTN, CEP350, AUNIP, OTULIN, DOCK4, CLNS1A, HSF2, ELOVL7, C9orf85, SGMS2, SELENOT, TSHZ1, CILK1, GID4, ABCC5, PCGF6, YY1, PPCS, LRRC58, EPDR1, VPS36, TEFM, BDP1, CDC42SE1, B3GALNT2, NHSL1, DONSON, ZNF275, RGPD6, ITSN2, IL1A, IRAK1BP1, TBC1D2B, JOSD1, ZNF680, PEX3, RPIA, DNMBP, GLCE, FRMD6, CPE, NUDT8, MED14, PTGS1, POLR2C, MBNL3, SHISA5, TEPSIN, ROBO2, ZNF451, ACTN1, FCHO2, MAPKAP1, IREB2, IRF4, ATG3, MOCS3, ANKS6, MYDGF, HABP4, CBX2, SOX9, PUM2, GPCPD1, TIFA, ZBTB18, SIAH2, ELL2, FOXD1, HIVEP1, SMNDC1, RRM2B, KLF5, SUMO2, MFAP3, DCUN1D3, RCN2, CELSR3, RNF19A, KHDRBS1, BNIP3L, GALNT4, ITGB3, SGK1, ELOVL2, ZYG11B, CNST, PHF20, UFM1, PPARGC1A, HTATSF1, DHRS1, LACTB, MLXIP, PPTC7, FAM13B, RHEB, HNRNPA2B1, NUCB2, ZSCAN22, PGCKA1, SAP30BP, KRAS, MIPOL1, ZBTB34, SERINC3, RARG, ATP6V1B2, GFM1, SKP1, UFL1, STXBP5, HECTD2, TFAP2A, TMEM121B, ZNF721, PANK1, UBA3, PSAT1, PLS1, CPS1, NRP1, CECR2, PGBD2, MAP3K5, FOXN2, SLC35H1, KCTD3, RELL1, CKAP4, RALGPS2, RCBTB1, INO80D, TMSB4X, KLHL28, QRICH1, ZNF585B, CDH2, SRSF7, CEP85L, AFF1, ARFGEF2, SETD5, DNAJB6, RANBP2, EP300, ZMYM2, ACSL4, LOC728392, ZFP36L1, METAP2, CALU, ADAM22, AP1B1, PABIR3, BCL10, SOBP, CIRBP, ITGA2, TSEN2, TCP11L1, PREPL, SLC7A11, RAI14, IFT80, ERG, ACBD3, MTBP, CD80, MED20, DLGAP4, CCNF, LRP6, TNPO1, PLXNA2, ROCK1, EEA1, SOCS1, CEP41, HNRNPLL, TNFSF9, HOMER1, AGO3, GRK5, GALNT3, EPB41, TAF4B, SPEN, PPP2R1B, WASL, STAMBPL1, GATA6, ADSS2, ARMH3, RHEBL1, ANAPC10, PIK3C2B, COL9A3, CBLB, ETAA1, PALMD, ONECUT2, SIKE1, RPP21, ZNF624, DCP1A, SNF8, TAC1, KIF3A, HERC3, PLEKHA7, NEK7, FBXL17, CYTH1, CCDC71L, SIK3, LBR, HOOK1, DHX9, LCORL, LIN7C, DPYSL2, KIF2C, TRAF3IP2, FAM135A, PXK, ATAD3A, RNASEH1, N4BP2, MFAP3L, NCOA2, TPRG1L, RUFY2, USP24, UBE2G1, COPS2, DCP2, RPS13, PTGFRN, QSOX2, MTDH, BIRC6, NRBP1, SNAP23, KHNYN, SNX1, AHI1, VANGL1, ADRA2A, MFHAS1, FRZB, TMEM41A, BCL11B, PGAM1, KLHL20, MINPP1, POLR2A, E2F3, KMT2C, SLC39A11, SSH1, GBE1, CERT1, ATXN1, TMEM87B, NECTIN1, ZFAND1, PLCG1, MARCKS, EYA2, ABTB3, MIB1, TRIM23, GNPDA1, SYPL1, POLR1D, ELF1, ZFAND6, AMMECR1L, ATP8B1, ATL2, AKAP11, RAB23, MYH9, P4HA1, RASA3, TRAPPC6B, ENAH, DCUN1D4, CLPX, RUNX1, SWAP70, MIA3, SV2A, JADE3, PHLPP1, YTHDF2, CCDC82, SOX11, LYN, PNRC2, FAM133A, GNAI1, FBXO31, NAA35, RNF34, RPS6KA2, TRAK1, THRAP3, PELO, BPNT2, RAD23B, TNKS, POGLUT1, WIPF1, C19orf12, CPSF6, ZNF567, CDK8, PELI1, ZNF551, FRYL, LRRFIP2, LPCAT2, PPP3CA, DENND5B, CIAO2A, RBMX, OSGIN2, PCGF5, HELLS, ZBTB7A, PSMD5, STRIP2, CACHD1, GALNT7, NADK, CDCA7, PFDN4, FAM219B, PDS5B, MAT2A, RANBP9, HMGN5, ZC3H12C, H3-5, GZF1, TCAIM, GCNT2, SHOC2, PCM1, SLC30A5, ABHD18, APLP2, SP2, RALGAPB, LONRF1, RNF220, TUBGCP4, LIMCH1, MTREX, CAMTA1, FANCF, WAC, ASCC3, CCNK, OGA, IRS2, SLC35G2, ABCD3, MMD, SH3BP5L, PPP2R5E, DCTN4, MEF2D, RNF135, INTS2, BMI1, ZNF638, TPM4, HECTD4, HASPIN, RNF122, OTUD6B, NT5E, ARL13B, ABHD2, DHX40, HCFC2, DNAJC16, PHIP, PIK3R2, KIAA1549, SNX29, VCPKMT, SIX1, PTPN21, PALM2AKAP2, EXOSC3, ATG5, POLR3G, NMI, SUPT20H, AKAP10, RAP2C, TNRC6C, JAK1, SMC2, NPC2, PRTG, SNX27, LYSMD2, PRRG1, SEMA6D, FLCN, ATP6V1H, BRD1, CAPZA1, ZNF706, WBP1L, IER2, C1QL1, AR, OXR1, TRPS1, USP14, STXBP3, KIFBP, DNAJC8, SETD1B, PUM1, FBXL14, RTN4R, DSTN, FAM3C, TMED10, POLR1B, SIRT1, ANKHD1, DET1, ZMPSTE24, STK35, CCDC174, TBC1D20, SNRPG, MYO18A, TMC7, NFYB, ZCRB1, ADGRG6, ZNF823, IFNAR1, SIX4, SDE2, NLGN1, SLC39A8, MBNL2, SCAF4, VPS35L, ABITRAM, INTS6, IFIT5, TRIM35, SKIC8, FAM43A, NPAS2, ITGA6, ZSWIM6, DEPDC1B, FUBP3, CDC23, PIK3CD, AZIN1, NACC2, RPRD1A, PCNT, THAP12, MATN3, CTHRC1, OSTM1, KRABD5, VCL, FBXW11, MIS12, BCL11A, PDE4D, PTPRD, USP37, TNFRSF10B, ARID1A, ZNF608, ANKRD52, SF3B1, MAMDC2, HNRNPA3, PLAGL2, CHD9, SERBP1, LEPROTL1, TMEM33, TMEM267, TMEM263, MAN1A2, DLG5, TRPM7, AP2A1, DLD, TNFRSF10D, NAPG, EIF4G3, NMD3, CBX3, PAIP1, ERRFI1, ENPP4, BUB1, MYBL2, BHLHE40, ZFX, KDM4C, GRPEL1, RNF139, SETD7, MYD88, ILRUN, ZNF827, SUPT4H1, ZBED4, TASOR2, ATG4A, ST8SIA4, STYX, FOXO1, IRF2BP2, USP2, PDE5A, VPS13B, AKT3, DMD, CD164, ZNG1E, CASP3, EIF2AK3, ZFP1, TNRC6B, PPM1A, ADIPOR2, GTF2IRD1, TIGD6, DBF4, LPGAT1, RCOR1, TAB2, ALX1, TLE4, TASOR, TRERF1, DDX20, MARCKSL1, EFR3A, PLEKHB2, MGAT2, CNN3, CHCHD7, RUNX2, MTMR12, RDH14, LCLAT1, FSTL5, OLFML2B, RNGTT, CHPT1, KCTD9, ARL5B, CCM2, USP34, FOXA1, USP15, LARGE1, ABCC10, CDC50A, LRRC8D, PARVA, GUF1, XRCC4, PSMA2, SSR3, AGO2, RORB, HEATR5A, C3orf38, SRP54, CDK19, URI1, PPIL4, TMEM135, RAPGEF6, FNDC3B, FYCO1, GAB1, GNAI2, EEF1A1, WDR89, CAT, CD151, ARHGAP11A, ELK4, LRRC8C, PTAR1, TM4SF1, PIP4K2A, BUB3, GFPT2, STOML1, ING5, GDPD1, HMGCR, AP3S1, SNAPIN, LHFPL2, CRK, GPR39, PPP4R3A, NRXN3, MAP3K13, CSGALNACT1, BCL2L2, RPRD2, BIVM, STAMBP, RCHY1, GREM2, RAB5IF, MAML1, CSAD, JAZF1, PAAF1, RMND5A, UBE2V2, CDC73, URM1, NEFL, DSCC1, UBE2J2, ARMCX3, STAT1, SH3GLB1, DESI2, DTNA, TIMM23, VAMP3, NR4A2, PPP6R3, RFX7, TXNDC5, CCNL1, FAM76B, GPR108, GALNT1, SUSD6, PDAP1, ADAM9, VPS29, RRAS2, PTK7, TMEM67, KBTBD6, C1orf174, TMEM106B, DENND11, DNAJC25-GNG10, C12orf76, YTHDC2, TIMCC, WDR3, PLIN3, RLIM, MKRN1, SNRNP48, C6orf120, CCDC50, SERPINE1, SPAST, TMED5, MSANTD3-TMEFF1, NCEH1, RAB11A, STX7, CCDC117, CCDC186, STOX2, CCNA1, PM20D2, KDM5A, MCM2, SEC24D, DMXL1, DDX3X, WASHC5, ADGRA3, UBE2F, BCL6, VKORC1L1, SACS, NDNF, SH2B3, ZBTB40, DEGS1, ASPH, RPL23, EFNA3, AASDHPPT, LCP1, SLC44A5, FIP1L1, RAB15, ARHGAP19, SLC5A3, DMTF1, HECTD1, TNPO3, RIC1, BTBD1, HDIP1, AFG2B, SLBP, NCKAP1, MOCS2, ZFHX3, EXOC4, TLCD3A, RIOK3, LMBR1L, PRKCB, IFNLR1, PROSER1, SAE1, FBXO11, NCKAP5, CREG1, RP2, ZNF384, SECISBP2, FAM91A1, ARHGAP26, PAWR, SEC62, PCGF3, HOXA11, CAMK2D, PITX2, IGF2BP1, PRDM1, SPART, NFE2L2, MAST4, ABL1, ZNF175, KAT6A, TMED2, NOTCH1, RNF157, ZNF649, NSMCE2, SAMHD1, LIN52, NT5C3A, RPUSD4, PITX1, CDK12, ZNF644, HOOK3, ZNF800, RAPGEF4, GOLGA4, PCMTD1, DCAF5, PARD6B, BLOC1S6, SPIRE1, LRRC8B, FAM161A, STRIP1, OSMR, INCENP, TRIAP1, EML1, TTC39B, EWSR1, DSTYK, NOL4L, TRPA1, CARD14, WDR82, PRNP, ROBO1, GPATCH2, KLF13, HOXB8, TBPL1, USP45, TRIQK, MYSM1, MTA3, ARHGAP29, CPEB2, ACVR1, ELAVL2, CHST2, SLC38A2, RNF146, RAD54B, TENT5C, UBE2I, ZC3H15, RDH5, DPY19L4, NSMCE3, ADGRA2, UBE2K, LPP, SCAMP1, EIF4G2, ZNF594, ENOX2, GALNT10, ATF1, SPG11, IP6K2, SMARCD2, VTA1, CHMP5, VEGFA, SNIP1, DGUOK, ALG9, HSPA5, SNX18, ARL10, DERA, CAPRIN2, EPB41L5, ZBTB39, FUCA1, GARRE1, LOX, MYO5A, NAGPA, EEF2K, HP1BP3, TAF2, RAB28, USP16, BACH1, SLC35F1, CSNK1G3, RTKN2, DNAJC24, LYSMD1, RNF111, HIPK2, APH1B, KLF11, FKBP1A, FOXC1, PEX12, CD2AP, RND3, STX17, ZNF529, HDAC8, NF1, PIGX, TIMP3, AFF4, PSME3, TUBGCP3, GLUD1, KLRG1, FNIP2, ID4, TTLL7, CDH11, ANOS1, ACTR1A, SCRN3, UBE2L3, CRKL, DOCK7, IKZF2, ANO4, TSEN15, RTN4IP1, MPI, ZNF197, TUBB3, CCNC, DOLPP1, SDAD1, KXD1, EML4, EXOC6, ACAP2, BOD1L1, ZNF518A, ESF1, CIT, YBX1, TRMO, TWF1, MYBL1, MRI1, TENT2, IER5, NLK, MECP2, SUZ12, ZNG1A, S100PBP, SPAG9, TMCO4, ADAMTSL5, EBPL, ITSN1, CPOX, CDC5L, HSPA1B, ZNF746, YPEL2, POLE3, NRIP1, KIF11, MTRR, RASAL2, C15orf40, H2AZ2, UBN1, PER2, USP19, ZNRF1, AP1S3, METTL9, RBM7, KYAT1, RPA2, FBXL20, ANAPC7, XPO5, GIGYF1, HAT1, TMEM170A, PLCXD3, ZSCAN12, MPP7, FERMT2, LARP1, NAV1, LRP11, CACNB4, MOV10, PGM3, C8orf76, ZCCHC14, AMER1, DIPK2A, CCNG1, ATAD5, ACTR3, NIPSNAP3A, POGLUT3, SOS1, CELF2, EIF2S3, LIN28B, MET, NSRP1, TMEM260, PPM1D, SMG8, FOXRED1, ZBTB10, RNF114, GSKIP, GATM, PTEN, PRIMPOL, PNKD, HNRNPC, STK4, TNIP1, AGPS, SOCS6, SATB2, WASHC4, GLYR1, MTCP1, RASGRP3, SAMD4A, PBRM1, MGME1, SWT1, PCDH10, LATS2, MASTL, FANCL, GOT2, SEMA4B, TLE1, GRIN2A, SLC25A36, FAF2, SMAP1, ZKSCAN1, HACD3, TRO, FOXJ2, CDC37L1, IAH1, TUT4, ARAP2, PTPRM, TIA1, AKIRIN1, DNAJC3, IDH1, B3GNT2, FANCM, OVOL2, IRS1, CREBBP, PLPP6, TNRC6A, CFDP1, HNRNPK, FAHD1, PEG10, WNK1, TRAPPC14, RBIS, PCLAF, DAG1, DRC4, MIER2, ZNF507, SIAH1, HSPA14, HERC2, NUCKS1, WDR70, FDX1, PPID, COL15A1, STAG2, VOPP1, HELZ, WLS, KANSL3, ATP2A2, TENT4B, MICAL3, BRD10, NR2F2, TCIM, EMC4, SLC6A9, CDYL, AKAP1, SFPQ, CD83, TRIP12, ZNF747, PPIG, RAB22A, CCNE2, EVI5, SKP2, ATP5MC3, NR3C1, BCL2, TAOK1, C21orf91, STAU1, KLF4, ATAD2B, UST, ESCO2, TBL1X, UBAC1, IL21R, DHODH, RNF144B, RRAGD, ACP2, MLLT3, RRP1B, ATP11C, ERO1B, FEZF1, BAHD1, ATP8A1, SMN2, CDC42, PIGA, GJA1, TSPAN12, MFSD6, TTC28, PKNOX1, RNF169, CPEB4, STX2, MRPL18, NDUFA5, HDAC9, CRACD, SOX12, OSBPL3, SLC39A10, LHX8, BECN1, ARL4A, EED, ZNF860, RARB, ATOSA, RUFY3, PDCD5, GPRASP2, PPARGC1B, BCL2L11, NAP1L5, SEC23IP, BTF3, SETD9, ZSCAN29, MAGI3, DPY19L1, URGCP, KDM6A, MDN1, CNKSR3, SSBP2, RGS2, ATF7IP, CSK, NHS, ALS2, FAP, CTDSPL2, TMEM64, EAF1, CTH, EPB41L4A, P4HA2, DYRK1A, ZNF770, TDG, IFT38, ZNF100, CDH13, SNRK, CEP76, EHBP1, ACVR2A, SPSB1, GTF2H1, WTAP, ZFC3H1, SNRPD1, CAMKK2, ARID3A, GBP1, ZNF148, TMEM165, PHF6, NEGR1, MIGA1, GMEB2, SENP8, TMEM209, ADARB1, YAP1, SLAIN1, DNAJC28, ELL, B3GNT5, GOLGA1, ZNF566, H3-3B, MRPL35, CSDE1, APC, PDGFRB, SUV39H2, VAV3, ARID3B, SCML1, RCAN1, KPNA6, AP3D1, BCLAF1, NKRF, TFB2M, SRPRA, NAP1L2, ATXN7L1, CLCF1, DYNLL2, EDNRB, PRC1, UBE2O, RYBP, MEX3B, CDC7, RBM15B, RPAP2, CBX1, BANP, ESCO1, KLHL17, CHD1, NEK4, PPP3CB, PPM1L, SUGP2, PTPRK, STX12, TMEFF1, TENT5A, TFAM, MAFG, DR1, PHETA1, LIN9, HNRNPM, CALHM5, DHX30, BAZ1B, USO1, FMR1, ZBTB6, FAM13C, ZNF544, BAZ1A, ZIC2, THOC2, KDM6B, ZNF597, LAMA1, MTMR2, SIPA1L2, YTHDC1, CHMP4B, NDEL1, PRR14L, ARHGAP17, JAG1, ABL2, SLC6A15, NBR1, SPRY2, ADRB2, PATL1, MISO1, PLEKHA5, DDX46, MICAL2, ZNF318, TXNDC12, CPNE1, GOLGA8B, BTG3, EFCAB14, RNF213, FYRD1, STRAP, RAP2B, ARHGEF3, TRAPPC10, FKBP3, TET3, MRPS22

Column: 41598_2018_25451_MOESM2_ESM.xlsx-Sheet1-Unnamed_4
Caption: Supplement Table S3
Genes (1261): RSL24D1, RAB1A, SLC29A3, FBXO30, AK3, HERC3, XPO1, HNRNPA2B1, UQCR11, LSM14A, POLL, SNX4, GNAS, UBE2E3, PHETA2, SUZ12, TP53, ZDHHC18, MAFG, ARK2N, GNG12, NFE2L1, AP1S2, ARF6, PTPN23, CREG2, YKT6, CPEB4, RCC1, TMEM263, MAF, NFYA, MCM4, DCTN5, RWDD4, CTDSP2, MORC4, PAPOLG, FHL2, ZBTB49, CGREF1, HOXA3, DUSP16, VGLL4, MAPK14, NRP1, CNBP, CEP20, SNTB1, MSANTD4, SOX4, SPOCK3, MINK1, PRKCE, KDM5B, GPT2, TUBA4B, DDX46, HSPA9, RRS1, SNX6, NPTX1, CDKN2AIP, STYX, PTPRE, NAXE, APTX, CPEB2, OGA, TATDN3, ENPP2, ADRB2, DEPDC1, FEM1A, ANAPC16, DIPK1A, GPATCH4, FNIP1, TWF1, UPF2, COPB1, ASPH, CS, NAP1L1, UBXN2A, TICRR, NDEL1, GNB1, PCBP1, CD276, LARP4, MORF4L2, BRD10, ZNF730, ARL6IP6, ARNT, WASHC5, MPPED2, KAZN, EYA4, WEE1, APPBP2, RBPJ, PSMA1, SS18L1, VDAC1, FAM76B, GTF2B, APC, MPZL3, AMTN, TRIM23, SARM1, ZNF384, ITGA5, ZNF644, ZDHHC7, MAP3K3, COL12A1, ADA, DLX5, IWS1, HIVEP2, IPO5, KLHL42, RNF6, PRNP, SHKBP1, PALLD, SLC20A2, ATXN7L3, CDK13, TET3, CARD10, LONRF1, OCIAD1, IRS2, ZMYM2, LDHA, ROCK2, SNX24, ALKBH5, ACVR1, PKIA, MTCL1, BLOC1S6, ZNF493, SLC71A1, PPP1R21, GPD2, MOSPD2, DIP2A, ASAP1, TTN, ZNF207, IGF2BP1, DIO1, RDX, AHSA1, BBX, TERF2IP, B4GALT3, FBXO22, SKP2, LETMD1, CD55, ATG4D, DNM1L, UGT8, UNC45A, ADCY9, GID4, STS, FBXW7, FAAP100, SLC39A9, DPY19L1, USP7, GINS2, VCL, PTPRF, DNM3, HNRNPUL1, ZNF709, CNIH1, SNRK, CHAF1A, HERC6, ZNF483, SET, PPIP5K2, HYOU1, JRK, PRAG1, BACH2, GABPB2, ARMC1, FRAS1, CCT4, CTBP1, TMED5, NIPA2, MAP3K11, HNRNPF, LMAN1, DDX17, LEMD2, TNRC6B, ST3GAL3, NCOA7, LGALSL, DAPK1, TPM3, KNOP1, FAM217B, THSD4, ARF1, SIAH2, CCNG1, FKBP1A, NBR1, LRP2, UHMK1, ZSWIM7, HYCC1, STEEP1, SP6, KLHL13, SRPX, CORO1C, OSBPL10, RPS19, EXT1, HIKESHI, DIMT1, ZBTB43, MARCKS, UNG, UBLCP1, JCAD, RO60, STARD7, DDX6, GATA6, MTUS1, LYRM2, ADNP2, ZFHX4, SLC38A1, SLC39A7, ZNF468, BTG2, TSPYL4, GCM1, AIF1L, ELP6, NMD3, NKTR, NTN4, FAM13B, B4GALT6, NIF3L1, CLHC1, FAM89B, CYP2R1, COX15, RCOR1, XRN1, OSBPL9, IRF8, CRTC2, IDH1, ZMYND8, TOMM20, SPRED2, RIOX1, TNKS2, LONRF3, POLR3K, GSPT1, KDM6A, RIMOC1, MGRN1, CCDC66, IRF4, SGTB, OPN3, CKB, SDC1, GLRX5, SH3BGRL, CLSTN3, DMXL1, FOXP2, PDPK1, ZNF286A, TAF9, TLL2, CABLES1, SLC43A3, PDHX, SP3, SERINC5, LUC7L2, IL15, PRDM4, COX4I1, STX2, METTL16, PLS3, PTPN12, ICA1, RBM24, RRP1B, NUP43, DCAF17, STRIP2, SOAT1, SAT1, CBFB, NSUN4, SHTN1, SLC44A1, ALDH8A1, C2CD5, MNX1, CDH2, EMP1, TRIM33, ZSWIM6, FGD1, TMEM42, E2F7, MIEF1, NR3C2, RAB14, C6orf62, BZW2, PMEPA1, CYP4X1, MTG1, RPIA, PLD3, BUB3, TBPL1, FASTKD4, ZNF449, ETV6, CANX, IDE, R3HDM2, SPECC1L, UQCRB, TXN2, DPH6, C6orf141, SLC27A4, ADAM12, SMURF2, ELMOD3, CREG1, MINPP1, PAFAH1B1, GAREM1, SULT4A1, ZNF564, AKR1B1, TRRAP, BTF3L4, TC2N, ZNF676, NR3C1, TTC13, HMGB3, MTMR12, ARMCX3, SHCBP1, RUNX1T1, BRD3, ABI1, PIGC, ARFRP1, SUSD6, PIGK, USP42, C1orf50, ZBTB39, FAM133A, PTCD2, ANKIB1, AAK1, SLC35A5, STC2, HACD2, DICER1, MKX, RPL39L, PPARGC1B, UBAC2, RTF1, FN3KRP, PDCL, HMOX1, LRIG3, CPD, HMGCR, CNOT6, L3MBTL3, CBL, PROSER1, BCLAF1, NFKB1, OTUB2, STXBP3, C18orf54, SLC30A7, SLC8B1, BTAF1, PROSER3, ERMP1, ZNF589, CCSER1, TLE3, SLC2A3, MEAF6, PDIA6, TLCD5, NDUFV1, DCAF13, ZNF217, NET1, SF3A3, RBM48, POM121, ICAM1, TACO1, JPT1, RAI14, CCDC126, ABCE1, ARPC1B, MICB, CAMSAP2, ARHGAP23, MAFB, ELMO1, SLC39A6, ZZZ3, ARHGAP32, TNFRSF1B, ZBTB10, HNRNPLL, ZNF652, THBS1, HSD17B7, TADA2B, TYW3, FASTKD2, TNFAIP8, HIBADH, KLF6, GRIPAP1, NKX2-5, VANGL1, SECISBP2L, KATNB1, NIPSNAP1, TFDP1, ARHGEF3, LIMA1, TSLIG3A, LAPTM4B, GPATCH8, TRPS1, PCSK5, APMAP, PAPPA, GDI1, NDUFB2, CIAO1, CALD1, AGPAT5, ZBTB7B, RCSD1, RAB27A, ATXN10, ELL, ACTR2, DHODH, OSBP, TMTC3, PHLPP2, ZNF148, TXNRD1, PYCR2, NIBAN1, ZWINT, ARPC1A, JAKMIP2, RSAD1, TUBGCP4, TSPAN3, DPY19L3, PRDM15, IFRD1, PI4K2B, SMOC1, SURF4, SEMA3B, SDHAF4, FRY, ZBTB5, NPHP4, AQP11, DAB2IP, GAREM2, TENT4B, ZNF30, EZR, KLF5, MAP3K1, CACNA2D1, NPAT, ZNF525, AKAP1, SNX2, NACA, BCL2L13, AKT3, ZNF608, ELF3, PLEKHA1, ELAVL1, RBMXL1, ASB13, PRUNE2, PCDH7, IMP3, MPHOSPH6, PABIR2, KIFBP, WDR20, LEMD3, NONO, MTMR2, MCOLN3, MYCN, GABARAPL2, RAB8B, PODXL, P4HB, SPINK13, TANC2, KIAA0040, CYB5R4, KLHL9, TFAM, GPBP1, ATF2, DNAJA1, ITGB8, PSMC6, FBXO4, SNU13, DSE, DENND5B, HEXB, CAMTA1, RAB11A, RASA1, BLOC1S2, PLK4, GATA3, H3-3B, REV3L, COL1A1, PRKCZ, GBP2, MYBL1, METTL17, PIK3C2A, CEP95, GABPB1, CREM, GLCCI1, CEACAM6, NR4A2, KLHL28, M6PR, UMPS, MCU, SEMA6A, PHF2, CASP3, MRPL30, PRSS23, TDP1, POLA1, CHTOP, TANC1, NFIA, GTF3A, ZMAT2, RFFL, RABGGTB, DOCK9, SFN, ITGA6, RUVBL2, IGF2BP3, DVL3, PPP1CB, VPS25, EREG, MRRF, SMC4, KDM5A, COXFA4, CLASP2, MTF2, WNK1, JADE1, SLC38A9, FANCC, C9orf72, CLCN3, MTERF4, TMEM192, ATP10D, KIF21A, SLC35G1, CRCP, YWHAH, EIF2S1, HS1BP3, KXD1, TAGLN2, JUNB, TCERG1, IPO9, VMA21, PDIK1L, CAMK2G, TFG, GIGYF2, PPP4R1, NASP, NFATC2IP, PTCH1, AMOTL2, F11R, TAP1, DYNLL2, AHNAK2, SEC24B, MEIS2, MFN1, EXOSC10, ETV5, AHI1, FOSB, ACTR5, COPS7B, TULP4, LYSMD2, TTL, SPOPL, CCDC28A, EFEMP1, NEDD9, SYDE2, MBD5, ARHGEF10L, ZHX1, RBM4B, YIPF5, PUS7L, KDM7A, ASIC1, SWAP70, CNEP1R1, PRR12, LAPTM4A, SLC27A1, ZCCHC2, PDK4, SRSF4, TTPAL, PSEN2, NADK2, CFAP20, SYNCRIP, SLC1A5, ATXN7L3B, ONECUT2, FAF2, GRHL2, MEPCE, EIF4G1, HNRNPA0, GNB5, TMX3, VPS4A, SH3PXD2A, UBA3, MAT2B, MAPKAPK3, SRGAP2, COPS2, RNF38, FAM219B, FAM120A, DDX52, OAZ1, NEMP1, PRKAG2, MAP3K2, VAV3, BCL11A, CFLAR, SDC4, HAS2, PPP2R3C, PRRG1, WDR33, ZNF398, PTGES3, CZIB, CERK, SEC24D, COPS8, RTL6, NAA16, PMS1, POM121C, ACADSB, B4GALT1, CAB39, SAR1B, KIF3A, PAQR5, MDM2, GOLPH3, FDXR, IQCB1, COG3, TSLP, ELAVL2, IREB2, CARNMT1, ITCH, DAP3, NELFCD, CDK6, STK16, NLGN2, CD69, HNRNPR, ASB8, SLMAP, PDCL3, AZIN1, ANKS1A, FCHO2, FERMT2, IRF2, PTBP2, ITPR1, TMED10, ATG9A, IP6K2, ACAD9, CCDC88A, RBM12, SRBD1, PTPN13, ASNS, SLC39A10, CCNT2, ESYT2, USP53, TUB, ANKHD1, KDSR, NDFIP2, JADE2, ALS2, UBE3B, NMT1, AKAP12, DNAJA2, NLE1, DENND5A, CELF1, SALL1, PGM3, TAX1BP3, GLYCTK, UBE2Q1, NIN, RNF157, KRT10, WDR27, SH3GL2, LDAH, RBBP5, CRTC3, TMEM168, C8orf34, TP53INP1, ZNF571, SETD5, MTRR, NUFIP2, CSNK2A1, MYH9, TMEM9B, HECTD1, RIC1, TRA2A, AP2A2, ANO4, MYL12B, PIGY, ETS1, CHKB, TXLNA, ZNF227, SMN2, DRG2, WWP1, G3BP2, NHSL1, NTPCR, TGFBR3, MTA1, COPS4, ACP2, RAPH1, RALGDS, LAMA1, PDS5B, ASH1L, CRK, FRS2, SRGN, SV2A, YBX3, IVNS1ABP, BAGE, SERF2, ZNF768, GLIPR1, MXI1, NDUFS5, SYNJ1, RNF128, YRDC, NIPBL, RAB23, EML4, ZNF417, VAMP3, ZFPM2, PPP1R7, UBFD1, RNF103, CDYL, HSPE1, TCF7L2, YWHAB, NEIL1, CEP43, STMN1, LRIG2, TIMM23, SNAPC3, EXOC4, NCBP2, CSRNP2, PPP1R9B, PDXP, LCOR, ZC4H2, NUDCD2, NEUROG2, CCNC, PABPC1L, PAWR, NHS, SRSF2, MORF4L1, STRAP, GALNT13, APEX2, H2AZ2, ZNF732, STRN, UBQLN2, NDFIP1, WAPL, ZNF257, KIF1B, PRR14L, ZFAND6, GKAP1, SEC61A2, PLCL2, UST, USP24, HIF1A, ULBP1, FBXO33, ID2, RACGAP1, TBC1D15, BCL7A, CEP68, TGOLN2, MRPS23, ZBTB18, FAF1, ANAPC11, PPP6R2, NEK4, SOX9, PAPLN, ACADM, WWTR1, CUL4B, HIF1AN, NPEPPS, TNK1, CDK7, QKI, ADAM17, SLC71A2, IRS1, ANKRD13A, SEL1L, HSPA12A, SLK, ZFAND3, BBS2, GNAI2, PHF20, EPB41, LMBR1, JMJD1C, AHNAK, PUM2, PSEN1, PFAS, PITPNM2, SIRT2, BZW1, ZNRF2, CEP104, CDIN1, KDELR2, MAP4K5, ALCAM, TACC1, BTBD1, MYO10, CELSR2, DKC1, SMPD1, CNOT1, SKI, TEAD4, FAT4, ZFP36L2, PRRC2C, GCFC2, SLC39A13, NELFE, OTUD4, ZNF800, SS18, PSME3, DDX3X, NPAS2, RTL10, RPAIN, WDR26, DSC3, PGRMC2, MAPRE1, ISL2, ERBIN, MAP6D1, PPARA, GOSR2, PURG, TMEM260, VASP, UBQLN1, RRM1, MLF1, TLE4, KMT2A, AEBP2, SNUPN, DMRTA1, CEP295, LTA4H, AGO3, MSL2, FGFR2, TMEM254, MIEF2, PHIP, GPR137B, NR2C2, GTPBP2, PKM, MAP3K8, DR1, SLC39A14, ATP1B1, EIF4A1, PCGF3, FOXA1, DDX18, MICAL2, CXCR4, MAGI1, SKIC8, FER, PLAGL1, ABHD17B, ARID2, ANXA1, SH3BP4, ZNF436, POU2AF1, PGK1, IDI1, SEMA6D, PIGB, CCDC57, PXYLP1, PBRM1, VAPB, NFIL3, WNK4, SNX30, TBC1D8, MTPN, UBE2K, SCYL2, APEH, DCBLD2, RIN2, PHF20L1, COBLL1, PPIA, STXBP1, PPM1A, SLC25A17, TRMT11, CDC7, KDM4C, POLR3A, TXLNG, FHIP2B, PBX2, THUMPD1, PSME3IP1, TRIO, LEPROT, FBXW11, FBXL3, PTBP3, LRP12, MAPRE3, RB1CC1, RETREG3, CRYBG2, MYO1E, TGM2, WDR36, HOXA7, ARGLU1, LAMC1, C1orf115, SSTR1, EBAG9, LRBA, MPC1, TGFBR1, USF1, POLR2K, SON, HMOX2, NUCB2, CPEB3, TSC1, ZCCHC3, TARDBP, TRIB2, SLC30A9, MRPL45, PKNOX1, USP15, TTYH3, SRSF7, FBXO32, GPR107, ARFGAP1, ANKRD40, NFU1, BAZ1A, ABCA7, ATP6V0B, MTM1, TMEM145, KIF23, DYRK1A, NNT, CDKN2A, SCP2, SLC25A44, PIM3, UBE2N, PANK1, RINT1, BAMBI, NUBP1, UBE2G1, HDAC10, ZFAND5, TNFRSF11B, MBIP, RUSC2, MBD1, KHDC4, RGMB, MYO9B, PDCD10, TOMM70, MSANTD3, EPDR1, SEMA4F, USP9X, VTA1, PAG1, PHKA1, PTPN21, ZNF180, SLC4A4, LY6K, ALX4, POLD3, CHD2, BCL7B, SNX16, ERC1, HIPK1, DYRK2, SENP2, KDM4A, LRRC59, MGAT4A, TWSG1, MECOM, TSG101, DAG1, SRSF11, FXR1, GTF2H3, RBM41, KIF2A, HDHD5, ITGB3, TMEM120B, RNF19A, NUDT4, SH3BP5, CHST12, METTL23, TIPARP, FBXO11, HIGD2A, ATXN7L1, RIC8A, IFT70A, WRNIP1, RSBN1L, HPRT1, NECAP1, LPGAT1, ATP6V1C1, BLZF1, ADAMTS1, RNF13, GDI2, ANKRD52, SC5D, TBC1D4, BLM, HTATIP2, ELP2, TUBD1, WNT5A, CHD1, RRAGA, FAAH2, CTNS, RRN3, ARL13B, SREK1IP1, TNS3, VAMP2, PHACTR1, CHSY3, LASP1, TIAL1, TFAP2C, TBCE, UBE2L3, PPIL3, ZDHHC21, CAMKK2, YWHAG, GALNT2, ADK, E2F8, ASB6, PTPRK, ANTXR1, ANAPC13, SPATS2L, RBM12B, FAS, PRSS16, WIPI2, DCAF12, LYST, MAP4K3, CNTNAP2, TAF1, VIPAS39, CCND1, MAMDC2, STAG2, DCUN1D3, HSP90AB1, SNX19, MAGEF1, CCDC68, ATP2B1, ARMC8, JAZF1, HNF4G, ELOVL6, PALS1, ADGRA2, EIF5AL1, HELZ
